Paper: PMC8828868
Gene lists read by software from the paper's tables and supplementary files (Rummagene). Names were converted to human gene symbols, whatever the organism studied; row order is not kept.

Column: 41467_2022_28240_MOESM4_ESM.xlsx-Fig_5G-Unnamed_1
Genes (6): EIF2AK3 ERN1 HSPA5 LDLR PCSK9 SREBF2
